Paper: PMC10862056
Gene lists read by software from the paper's tables and supplementary files (Rummagene). Names were converted to human gene symbols, whatever the organism studied; row order is not kept.

Column: aim-26-510-s001.xlsx-Table_S1-Unnamed_1
Genes (6): CTLA4 FOXP3 GPR15 IL32 IL4 IL5

Column: aim-26-510-s001.xlsx-Table_S1-Unnamed_4
Genes (6): CLEC5A FUCA1 GPNMB HS3ST2 LGMN MMP9

Column: aim-26-510-s001.xlsx-Table_S1-Unnamed_5
Genes (8): EVI2B KDM6B MEGF9 MNDA NLRP12 PADI4 SELL TRANK1

Column: aim-26-510-s001.xlsx-Table_S1-Unnamed_6
Genes (9): CLEC4C CXCR3 GZMB IL3RA IRF7 IRF8 PHEX PLD4 PTCRA

Column: aim-26-510-s001.xlsx-Table_S1-Unnamed_12
Genes (20): HFE HLA-A HLA-B HLA-C HLA-DMA HLA-DMB HLA-DOA HLA-DOB HLA-DPA1 HLA-DPB1 HLA-DQA1 HLA-DQA2 HLA-DQB1 HLA-DQB2 HLA-DRA HLA-DRB1 HLA-DRB5 HLA-E HLA-F HLA-G

Column: aim-26-510-s001.xlsx-Table_S1-Unnamed_13
Genes (16): B3GAT1 CD1A CD247 CD68 CD8A CSF2 CSF3 CXCR5 ENG FOXP3 IL17A IL3RA MS4A1 PDPN PTPRC TPSB2

Column: aim-26-510-s001.xlsx-Table_S1-Unnamed_14
Genes (47): ADORA2A BTLA BTNL2 CD160 CD200 CD200R1 CD244 CD27 CD274 CD276 CD28 CD40 CD40LG CD44 CD48 CD70 CD80 CD86 CTLA4 HAVCR2 HHLA2 ICOS ICOSLG IDO1 IDO2 KIR3DL1 LAG3 LAIR1 LGALS9 NRP1 PDCD1 PDCD1LG2 TIGIT TMIGD2 TNFRSF14 TNFRSF18 TNFRSF25 TNFRSF4 TNFRSF8 TNFRSF9 TNFSF14 TNFSF15 TNFSF18 TNFSF4 TNFSF9 VSIR VTCN1

Column: aim-26-510-s001.xlsx-Table_S1-Unnamed_15
Genes (20): CCR2 CD14 CD2 CD86 CXCR4 FCGR2A FCGR2B FCGR3A FERMT3 GPSM3 IL18BP IL4R ITGAL ITGAM PARVG PSAP PTGER2 PTGES2 S100A8 S100A9

Column: aim-26-510-s001.xlsx-Table_S1-Unnamed_21
Genes (117): ACAP1 ARHGAP15 ARHGAP25 ARHGAP30 ARHGAP9 CCL5 CCR2 CCR7 CD2 CD247 CD27 CD28 CD38 CD3D CD3E CD3G CD40 CD48 CD52 CD53 CD6 CD79A CD86 CD8A CFH CFHR1 CLEC2D CORO1A CSF2RB CST7 CYBB DOCK11 DOCK2 DOK2 EVI2B F5 FCRL3 FCRL5 FYB1 GIMAP4 GIMAP5 GIMAP6 GIMAP7 GLYR1 GPR171 GPR18 GPSM3 GZMK HCLS1 HCST ICOS IFFO1 IKZF1 IL10RA IL16 IL2RB IL2RG IL7R INPP5D IRF4 ITGA4 ITK ITM2C KLHL6 KLRD1 KLRK1 LAT LAX1 LCK LCP2 LILRB1 LPXN LY9 MAL MFNG MPEG1 MS4A1 MS4A6A NCF4 NCKAP1L NLRC3 P2RY8 PAG1 PARVG PAX5 PIK3CD PLAC8 PLEK PRKCB PRKCQ PTPRC PTPRCAP PVRIG RIPOR2 SASH3 SELL SELPLG SH2D1A SIRPG SIT1 SLAMF1 SLAMF6 SPNS1 STAT4 STK10 TARP TBC1D10C TBX21 TCL1A THEMIS2 TIGIT TNFRSF4 TRAF3IP3 TRAT1 VAMP5 XCL1 XCL2

Column: aim-26-510-s001.xlsx-Table_S1-Unnamed_22
Genes (70): ACP5 ACSL4 ADAT2 ADPRH AHCYL1 ANKRD10 BATF BCL2L1 CADM1 CASP1 CCR8 CD177 CD274 CHRNA6 CHST2 CHST7 CSF1 CSF2RB CTLA4 CTSC ENTPD1 ERI1 ETV7 FKBP1A GCNT1 GRSF1 HS3ST3B1 HSDL2 HTATIP2 ICOS IKZF2 IL12RB2 IL1R1 IL1R2 IL21R JAK1 KSR1 LAPTM4B LAX1 LAYN LEPROT LIMA1 LTA LY75 MAGEH1 NAB1 NDFIP2 NETO2 NFAT5 NFE2L3 NPTN PTPRJ RNF145 RRAGB SLC35F2 SOCS2 SSH1 SSTR3 TFRC THADA TIGIT TMEM184C TMPRSS6 TMT1A TNFRSF18 TNFRSF4 TRAF3 VDR ZBTB38 ZNF282

Column: aim-26-510-s001.xlsx-Table_S1-Unnamed_24
Genes (10): DDX4 IFIT1 IFIT2 IFIT3 IRF7 ISG20 MX1 MX2 RSAD2 TNFSF10

Column: aim-26-510-s001.xlsx-Table_S1-Unnamed_27
Genes (150): APC APC2 AXIN1 AXIN2 BTRC CACYBP CAMK2A CAMK2B CAMK2D CAMK2G CCND1 CCND2 CCND3 CER1 CHD8 CHP1 CHP2 CREBBP CSNK1A1 CSNK1A1L CSNK1E CSNK2A1 CSNK2A2 CSNK2B CTBP1 CTBP2 CTNNB1 CTNNBIP1 CUL1 CXXC4 DAAM1 DAAM2 DKK1 DKK2 DKK4 DVL1 DVL2 DVL3 EP300 FBXW11 FOSL1 FRAT1 FRAT2 FZD1 FZD10 FZD2 FZD3 FZD4 FZD5 FZD6 FZD7 FZD8 FZD9 GSK3B JUN LEF1 LRP5 LRP6 MAP3K7 MAPK10 MAPK8 MAPK9 MMP7 MYC NFAT5 NFATC1 NFATC2 NFATC3 NFATC4 NKD1 NKD2 NLK PLCB1 PLCB2 PLCB3 PLCB4 PORCN PPARD PPP2CA PPP2CB PPP2R1A PPP2R1B PPP2R5A PPP2R5B PPP2R5C PPP2R5D PPP2R5E PPP3CA PPP3CB PPP3CC PPP3R1 PPP3R2 PRICKLE1 PRICKLE2 PRKACA PRKACB PRKACG PRKCA PRKCB PRKCG PRKX PSEN1 RAC1 RAC2 RAC3 RBX1 RHOA ROCK1 ROCK2 RUVBL1 SENP2 SFRP1 SFRP2 SFRP4 SFRP5 SIAH1 SKP1 SMAD2 SMAD3 SMAD4 SOX17 TBL1X TBL1XR1 TBL1Y TCF7 TCF7L1 TCF7L2 TP53 VANGL1 VANGL2 WIF1 WNT1 WNT10A WNT10B WNT11 WNT16 WNT2 WNT2B WNT3 WNT3A WNT4 WNT5A WNT5B WNT6 WNT7A WNT7B WNT8A WNT8B WNT9A WNT9B

Column: aim-26-510-s001.xlsx-Table_S1-Unnamed_28
Genes (76): AKT1 AKT2 AKT3 BAD CASP9 CDC42 CHP1 CHP2 HRAS HSPB1 JMJD7-PLA2G4B KDR KRAS MAP2K1 MAP2K2 MAPK1 MAPK11 MAPK12 MAPK13 MAPK14 MAPK3 MAPKAPK2 MAPKAPK3 NFAT5 NFATC1 NFATC2 NFATC3 NFATC4 NOS3 NRAS PIK3CA PIK3CB PIK3CD PIK3CG PIK3R1 PIK3R2 PIK3R3 PIK3R5 PLA2G10 PLA2G12A PLA2G12B PLA2G1B PLA2G2A PLA2G2C PLA2G2D PLA2G2E PLA2G2F PLA2G3 PLA2G4A PLA2G4B PLA2G4E PLA2G5 PLA2G6 PLCG1 PLCG2 PPP3CA PPP3CB PPP3CC PPP3R1 PPP3R2 PRKCA PRKCB PRKCG PTGS2 PTK2 PXN RAC1 RAC2 RAC3 RAF1 SH2D2A SHC2 SPHK1 SPHK2 SRC VEGFA

Column: aim-26-510-s001.xlsx-Table_S1-Unnamed_29
Genes (85): ACVR1 ACVR1C ACVR2A ACVR2B ACVRL1 AMH AMHR2 BMP2 BMP4 BMP5 BMP6 BMP7 BMP8A BMP8B BMPR1A BMPR1B BMPR2 CDKN2B CHRD COMP CREBBP CUL1 DCN E2F4 E2F5 EP300 FST GDF5 GDF6 GDF7 ID1 ID2 ID3 ID4 IFNG INHBA INHBB INHBC INHBE LEFTY1 LEFTY2 LTBP1 MAPK1 MAPK3 MYC NODAL NOG PITX2 PPP2CA PPP2CB PPP2R1A PPP2R1B RBL1 RBL2 RBX1 RHOA ROCK1 ROCK2 RPS6KB1 RPS6KB2 SKP1 SMAD1 SMAD2 SMAD3 SMAD4 SMAD5 SMAD6 SMAD7 SMAD9 SMURF1 SMURF2 SP1 TFDP1 TGFB1 TGFB2 TGFB3 TGFBR1 TGFBR2 THBS1 THBS2 THBS3 THBS4 TNF ZFYVE16 ZFYVE9

Column: aim-26-510-s001.xlsx-Table_S1-Unnamed_30
Genes (325): ABL1 AKT1 AKT2 AKT3 APC APC2 APPL1 AR ARAF ARNT ARNT2 AXIN1 AXIN2 BAD BAX BCL2 BCL2L1 BCR BID BIRC2 BIRC3 BIRC5 BMP2 BMP4 BRAF BRCA2 CASP3 CASP8 CASP9 CBL CBLB CBLC CCDC6 CCNA1 CCND1 CCNE1 CCNE2 CDC42 CDH1 CDK2 CDK4 CDK6 CDKN1A CDKN1B CDKN2A CDKN2B CEBPA CHUK CKS1B COL4A1 COL4A2 COL4A4 COL4A6 CREBBP CRK CRKL CSF1R CSF2RA CSF3R CTBP1 CTBP2 CTNNA1 CTNNA2 CTNNA3 CTNNB1 CUL2 CXCL8 CYCS DAPK1 DAPK2 DAPK3 DCC DVL1 DVL2 DVL3 E2F1 E2F2 E2F3 EGF EGFR EGLN1 EGLN2 EGLN3 ELOB ELOC EP300 EPAS1 ERBB2 ETS1 FADD FAS FASLG FGF1 FGF10 FGF11 FGF12 FGF13 FGF14 FGF16 FGF17 FGF18 FGF19 FGF2 FGF20 FGF21 FGF22 FGF23 FGF3 FGF4 FGF5 FGF6 FGF7 FGF8 FGF9 FGFR1 FGFR2 FGFR3 FH FLT3 FLT3LG FN1 FOS FOXO1 FZD1 FZD10 FZD2 FZD3 FZD4 FZD5 FZD6 FZD7 FZD8 FZD9 GLI1 GLI2 GLI3 GRB2 GSK3B GSTP1 HDAC1 HDAC2 HGF HHIP HIF1A HRAS HSP90AA1 HSP90AB1 HSP90B1 IGF1 IGF1R IKBKB IKBKG IL6 ITGA2 ITGA2B ITGA3 ITGA6 ITGAV ITGB1 JAK1 JUN JUP KIT KITLG KLK3 KRAS LAMA1 LAMA2 LAMA3 LAMA4 LAMA5 LAMB1 LAMB2 LAMB3 LAMB4 LAMC1 LAMC2 LAMC3 LEF1 MAP2K1 MAP2K2 MAPK1 MAPK10 MAPK3 MAPK8 MAPK9 MAX MDM2 MECOM MET MITF MLH1 MMP1 MMP2 MMP9 MSH2 MSH3 MSH6 MTOR MYC NCOA4 NFKB1 NFKB2 NFKBIA NKX3-1 NOS2 NRAS NTRK1 PAX8 PDGFA PDGFB PDGFRA PDGFRB PGF PIAS1 PIAS2 PIAS3 PIAS4 PIK3CA PIK3CB PIK3CD PIK3CG PIK3R1 PIK3R2 PIK3R3 PIK3R5 PLCG1 PLCG2 PLD1 PML PPARD PPARG PRKCA PRKCB PRKCG PTCH1 PTCH2 PTEN PTGS2 PTK2 RAC1 RAC2 RAC3 RAD51 RAF1 RALA RALB RALBP1 RALGDS RARA RARB RASSF1 RASSF5 RB1 RBX1 RELA RET RHOA RUNX1 RUNX1T1 RXRA RXRB RXRG SHH SKP2 SLC2A1 SMAD2 SMAD3 SMAD4 SMO SOS1 SOS2 SPI1 STAT1 STAT3 STAT5A STAT5B STK36 STK4 SUFU TCF7 TCF7L1 TCF7L2 TFG TGFA TGFB1 TGFB2 TGFB3 TGFBR1 TGFBR2 TP53 TPM3 TPR TRAF1 TRAF2 TRAF3 TRAF4 TRAF5 TRAF6 VEGFA VEGFB VEGFC VEGFD VHL WNT1 WNT10A WNT10B WNT11 WNT16 WNT2 WNT2B WNT3 WNT3A WNT4 WNT5A WNT5B WNT6 WNT7A WNT7B WNT8A WNT8B WNT9A WNT9B XIAP ZBTB16

Column: aim-26-510-s001.xlsx-Table_S1-Unnamed_31
Genes (47): ADAM17 APH1A CIRSR CREBBP CTBP1 CTBP2 DLL1 DLL3 DLL4 DTX1 DTX2 DTX3 DTX3L DTX4 DVL1 DVL2 DVL3 EP300 HDAC1 HDAC2 HES1 HES5 JAG1 JAG2 KAT2A KAT2B LFNG MAML1 MAML2 MAML3 MFNG NCOR2 NCSTN NOTCH1 NOTCH2 NOTCH3 NOTCH4 NUMB NUMBL PSEN1 PSEN2 PSENEN PTCRA RBPJ RBPJL RFNG SNW1

Column: aim-26-510-s001.xlsx-Table_S1-Unnamed_32
Genes (52): AKT1 AKT2 AKT3 BRAF CAB39 CAB39L DDIT4 EIF4B EIF4E EIF4E1B EIF4E2 EIF4EBP1 HIF1A IGF1 INS MAPK1 MAPK3 MLST8 MTOR PDPK1 PGF PIK3CA PIK3CB PIK3CD PIK3CG PIK3R1 PIK3R2 PIK3R3 PIK3R5 PRKAA1 PRKAA2 RHEB RICTOR RPS6 RPS6KA1 RPS6KA2 RPS6KA3 RPS6KA6 RPS6KB1 RPS6KB2 RPTOR STK11 STRADA TSC1 TSC2 ULK1 ULK2 ULK3 VEGFA VEGFB VEGFC VEGFD

Column: aim-26-510-s001.xlsx-Table_S1-Unnamed_33
Genes (267): AKT1 AKT2 AKT3 ARRB1 ARRB2 ATF2 ATF4 BDNF BRAF CACNA1A CACNA1B CACNA1C CACNA1D CACNA1E CACNA1F CACNA1G CACNA1H CACNA1I CACNA1S CACNA2D1 CACNA2D2 CACNA2D3 CACNA2D4 CACNB1 CACNB2 CACNB3 CACNB4 CACNG1 CACNG2 CACNG3 CACNG4 CACNG5 CACNG6 CACNG7 CACNG8 CASP3 CD14 CDC25B CDC42 CHP1 CHP2 CHUK CRK CRKL DAXX DDIT3 DUSP1 DUSP10 DUSP14 DUSP16 DUSP2 DUSP3 DUSP4 DUSP5 DUSP6 DUSP7 DUSP8 DUSP9 ECSIT EGF EGFR ELK1 ELK4 FAS FASLG FGF1 FGF10 FGF11 FGF12 FGF13 FGF14 FGF16 FGF17 FGF18 FGF19 FGF2 FGF20 FGF21 FGF22 FGF23 FGF3 FGF4 FGF5 FGF6 FGF7 FGF8 FGF9 FGFR1 FGFR2 FGFR3 FGFR4 FLNA FLNB FLNC FOS GADD45A GADD45B GADD45G GNA12 GNG12 GRB2 HRAS HSPA1A HSPA1B HSPA1L HSPA2 HSPA6 HSPA8 HSPB1 IKBKB IKBKG IL1A IL1B IL1R1 IL1R2 JMJD7-PLA2G4B JUN JUND KRAS LAMTOR3 MAP2K1 MAP2K2 MAP2K3 MAP2K4 MAP2K5 MAP2K6 MAP2K7 MAP3K1 MAP3K11 MAP3K12 MAP3K13 MAP3K14 MAP3K2 MAP3K20 MAP3K3 MAP3K4 MAP3K5 MAP3K6 MAP3K7 MAP3K8 MAP4K1 MAP4K2 MAP4K3 MAP4K4 MAPK1 MAPK10 MAPK11 MAPK12 MAPK13 MAPK14 MAPK3 MAPK7 MAPK8 MAPK8IP1 MAPK8IP2 MAPK8IP3 MAPK9 MAPKAPK2 MAPKAPK3 MAPKAPK5 MAPT MAX MECOM MEF2C MKNK1 MKNK2 MOS MRAS MYC NF1 NFATC2 NFATC4 NFKB1 NFKB2 NGF NLK NR4A1 NRAS NTF3 NTF4 NTRK1 NTRK2 PAK1 PAK2 PDGFA PDGFB PDGFRA PDGFRB PLA2G10 PLA2G12A PLA2G12B PLA2G1B PLA2G2A PLA2G2C PLA2G2D PLA2G2E PLA2G2F PLA2G3 PLA2G4A PLA2G4B PLA2G4E PLA2G5 PLA2G6 PPM1A PPM1B PPP3CA PPP3CB PPP3CC PPP3R1 PPP3R2 PPP5C PRKACA PRKACB PRKACG PRKCA PRKCB PRKCG PRKX PTPN5 PTPN7 PTPRR RAC1 RAC2 RAC3 RAF1 RAP1A RAP1B RAPGEF2 RASA1 RASA2 RASGRF1 RASGRF2 RASGRP1 RASGRP2 RASGRP3 RASGRP4 RELA RELB RPS6KA1 RPS6KA2 RPS6KA3 RPS6KA4 RPS6KA5 RPS6KA6 RRAS RRAS2 SOS1 SOS2 SRF STK3 STK4 STMN1 TAB1 TAB2 TAOK1 TAOK2 TAOK3 TGFB1 TGFB2 TGFB3 TGFBR1 TGFBR2 TNF TNFRSF1A TP53 TRAF2 TRAF6

Column: aim-26-510-s001.xlsx-Table_S1-Unnamed_34
Genes (155): AKT1 AKT2 AKT3 BCL2L1 CBL CBLB CBLC CCND1 CCND2 CCND3 CISH CLCF1 CNTF CNTFR CREBBP CRLF2 CSF2 CSF2RA CSF2RB CSF3 CSF3R CSH1 CTF1 EP300 EPO EPOR GH1 GH2 GHR GRB2 IFNA1 IFNA10 IFNA13 IFNA14 IFNA16 IFNA17 IFNA2 IFNA21 IFNA4 IFNA5 IFNA6 IFNA7 IFNA8 IFNAR1 IFNAR2 IFNB1 IFNE IFNG IFNGR1 IFNGR2 IFNK IFNL1 IFNL2 IFNL3 IFNLR1 IFNW1 IL10 IL10RA IL10RB IL11 IL11RA IL12A IL12B IL12RB1 IL12RB2 IL13 IL13RA1 IL13RA2 IL15 IL15RA IL19 IL2 IL20 IL20RA IL20RB IL21 IL21R IL22 IL22RA1 IL22RA2 IL23A IL23R IL24 IL26 IL2RA IL2RB IL2RG IL3 IL3RA IL4 IL4R IL5 IL5RA IL6 IL6R IL6ST IL7 IL7R IL9 IL9R IRF9 JAK1 JAK2 JAK3 LEP LEPR LIF LIFR MPL MYC OSM OSMR PIAS1 PIAS2 PIAS3 PIAS4 PIK3CA PIK3CB PIK3CD PIK3CG PIK3R1 PIK3R2 PIK3R3 PIK3R5 PIM1 PRL PRLR PTPN11 PTPN6 SOCS1 SOCS2 SOCS3 SOCS4 SOCS5 SOCS7 SOS1 SOS2 SPRED1 SPRED2 SPRY1 SPRY2 SPRY3 SPRY4 STAM STAM2 STAT1 STAT2 STAT3 STAT4 STAT5A STAT5B STAT6 TPO TSLP TYK2

Column: aim-26-510-s001.xlsx-Table_S1-Unnamed_35
Genes (56): BMP2 BMP4 BMP5 BMP6 BMP7 BMP8A BMP8B BTRC CSNK1A1 CSNK1A1L CSNK1D CSNK1E CSNK1G1 CSNK1G2 CSNK1G3 DHH FBXW11 GAS1 GLI1 GLI2 GLI3 GSK3B HHIP IHH LRP2 PRKACA PRKACB PRKACG PRKX PTCH1 PTCH2 RAB23 SHH SMO STK36 SUFU WNT1 WNT10A WNT10B WNT11 WNT16 WNT2 WNT2B WNT3 WNT3A WNT4 WNT5A WNT5B WNT6 WNT7A WNT7B WNT8A WNT8B WNT9A WNT9B ZIC2

Column: aim-26-510-s001.xlsx-Table_S1-Unnamed_36
Genes (199): ACTB ACTG1 ACTN1 ACTN2 ACTN3 ACTN4 AKT1 AKT2 AKT3 ARHGAP35 ARHGAP5 BAD BCAR1 BCL2 BIRC2 BIRC3 BRAF CAPN2 CAV1 CAV2 CAV3 CCND1 CCND2 CCND3 CDC42 CHAD COL11A1 COL11A2 COL1A1 COL1A2 COL2A1 COL3A1 COL4A1 COL4A2 COL4A4 COL4A6 COL5A1 COL5A2 COL5A3 COL6A1 COL6A2 COL6A3 COL6A6 COMP CRK CRKL CTNNB1 DIAPH1 DOCK1 EGF EGFR ELK1 ERBB2 FLNA FLNB FLNC FLT1 FLT4 FN1 FYN GRB2 GSK3B HGF HRAS IBSP IGF1 IGF1R ILK ITGA1 ITGA10 ITGA11 ITGA2 ITGA2B ITGA3 ITGA4 ITGA5 ITGA6 ITGA7 ITGA8 ITGA9 ITGAV ITGB1 ITGB3 ITGB4 ITGB5 ITGB6 ITGB7 ITGB8 JUN KDR LAMA1 LAMA2 LAMA3 LAMA4 LAMA5 LAMB1 LAMB2 LAMB3 LAMB4 LAMC1 LAMC2 LAMC3 MAP2K1 MAPK1 MAPK10 MAPK3 MAPK8 MAPK9 MET MYL10 MYL11 MYL12A MYL12B MYL2 MYL5 MYL7 MYL9 MYLK MYLK2 MYLK3 PAK1 PAK2 PAK3 PAK4 PAK5 PAK6 PARVA PARVB PARVG PDGFA PDGFB PDGFC PDGFD PDGFRA PDGFRB PDPK1 PGF PIK3CA PIK3CB PIK3CD PIK3CG PIK3R1 PIK3R2 PIK3R3 PIK3R5 PIP5K1C PPP1CA PPP1CB PPP1CC PPP1R12A PRKCA PRKCB PRKCG PTEN PTK2 PXN RAC1 RAC2 RAC3 RAF1 RAP1A RAP1B RAPGEF1 RASGRF1 RELN RHOA ROCK1 ROCK2 SHC1 SHC2 SHC3 SHC4 SOS1 SOS2 SPP1 SRC THBS1 THBS2 THBS3 THBS4 TLN1 TLN2 TNC TNN TNR TNXB VASP VAV1 VAV2 VAV3 VCL VEGFA VEGFB VEGFC VEGFD VTN VWF XIAP ZYX

Column: aim-26-510-s001.xlsx-Table_S1-Unnamed_37
Genes (87): ABL1 ABL2 AKT1 AKT2 AKT3 ARAF AREG BAD BRAF BTC CAMK2A CAMK2B CAMK2D CAMK2G CBL CBLB CBLC CDKN1A CDKN1B CRK CRKL EGF EGFR EIF4EBP1 ELK1 ERBB2 ERBB3 ERBB4 EREG GAB1 GRB2 GSK3B HBEGF HRAS JUN KRAS MAP2K1 MAP2K2 MAP2K4 MAP2K7 MAPK1 MAPK10 MAPK3 MAPK8 MAPK9 MTOR MYC NCK1 NCK2 NRAS NRG1 NRG2 NRG3 NRG4 PAK1 PAK2 PAK3 PAK4 PAK5 PAK6 PIK3CA PIK3CB PIK3CD PIK3CG PIK3R1 PIK3R2 PIK3R3 PIK3R5 PLCG1 PLCG2 PRKCA PRKCB PRKCG PTK2 RAF1 RPS6KB1 RPS6KB2 SHC1 SHC2 SHC3 SHC4 SOS1 SOS2 SRC STAT5A STAT5B TGFA

Column: aim-26-510-s001.xlsx-Table_S1-Unnamed_38
Genes (84): AGRN CD36 CD44 CD47 CHAD COL11A1 COL11A2 COL1A1 COL1A2 COL2A1 COL3A1 COL4A1 COL4A2 COL4A4 COL4A6 COL5A1 COL5A2 COL5A3 COL6A1 COL6A2 COL6A3 COL6A6 COMP DAG1 FN1 GP1BA GP1BB GP5 GP6 GP9 HMMR HSPG2 IBSP ITGA1 ITGA10 ITGA11 ITGA2 ITGA2B ITGA3 ITGA4 ITGA5 ITGA6 ITGA7 ITGA8 ITGA9 ITGAV ITGB1 ITGB3 ITGB4 ITGB5 ITGB6 ITGB7 ITGB8 LAMA1 LAMA2 LAMA3 LAMA4 LAMA5 LAMB1 LAMB2 LAMB3 LAMB4 LAMC1 LAMC2 LAMC3 RELN SDC1 SDC2 SDC3 SDC4 SPP1 SV2A SV2B SV2C THBS1 THBS2 THBS3 THBS4 TNC TNN TNR TNXB VTN VWF

Column: aim-26-510-s001.xlsx-Table_S1-Unnamed_39
Genes (62): AKT1 AKT2 AKT3 APC APC2 APPL1 ARAF AXIN1 AXIN2 BAD BAX BCL2 BIRC5 BRAF CASP3 CASP9 CCND1 CTNNB1 CYCS DCC FOS GSK3B JUN KRAS LEF1 MAP2K1 MAPK1 MAPK10 MAPK3 MAPK8 MAPK9 MLH1 MSH2 MSH3 MSH6 MYC PIK3CA PIK3CB PIK3CD PIK3CG PIK3R1 PIK3R2 PIK3R3 PIK3R5 RAC1 RAC2 RAC3 RAF1 RALGDS RHOA SMAD2 SMAD3 SMAD4 TCF7 TCF7L1 TCF7L2 TGFB1 TGFB2 TGFB3 TGFBR1 TGFBR2 TP53

Column: aim-26-510-s001.xlsx-Table_S1-Unnamed_40
Genes (124): ABL1 ANAPC1 ANAPC10 ANAPC11 ANAPC13 ANAPC2 ANAPC4 ANAPC5 ANAPC7 ATM ATR BUB1 BUB1B BUB3 CCNA1 CCNA2 CCNB1 CCNB2 CCNB3 CCND1 CCND2 CCND3 CCNE1 CCNE2 CCNH CDC14A CDC14B CDC16 CDC20 CDC23 CDC25A CDC25B CDC25C CDC26 CDC27 CDC45 CDC6 CDC7 CDK1 CDK2 CDK4 CDK6 CDK7 CDKN1A CDKN1B CDKN1C CDKN2A CDKN2B CDKN2C CDKN2D CHEK1 CHEK2 CREBBP CUL1 DBF4 E2F1 E2F2 E2F3 E2F4 E2F5 EP300 ESPL1 FZR1 GADD45A GADD45B GADD45G GSK3B HDAC1 HDAC2 MAD1L1 MAD2L1 MAD2L2 MCM2 MCM3 MCM4 MCM5 MCM6 MCM7 MDM2 MYC ORC1 ORC2 ORC3 ORC4 ORC5 ORC6 PCNA PKMYT1 PLK1 PRKDC PTTG1 PTTG2 RAD21 RB1 RBL1 RBL2 RBX1 SFN SKP1 SKP2 SMAD2 SMAD3 SMAD4 SMC1A SMC1B SMC3 STAG1 STAG2 TFDP1 TFDP2 TGFB1 TGFB2 TGFB3 TP53 TTK WEE1 WEE2 YWHAB YWHAE YWHAG YWHAH YWHAQ YWHAZ ZBTB17

Column: aim-26-510-s001.xlsx-Table_S1-Unnamed_44
Genes (200): ACKR3 ADM ADORA2B AK4 AKAP12 ALDOA ALDOB ALDOC AMPD3 ANGPTL4 ANKZF1 ANXA2 ATF3 ATP7A B3GALT6 B4GALNT2 BCAN BCL2 BGN BHLHE40 BNIP3L BRS3 BTG1 CA12 CASP6 CAV1 CAVIN1 CAVIN3 CCN1 CCN2 CCN5 CCNG2 CDKN1A CDKN1B CDKN1C CHST2 CHST3 CITED2 COL5A1 CP CSRP2 CXCR4 DCN DDIT3 DDIT4 DPYSL4 DTNA DUSP1 EDN2 EFNA1 EFNA3 EGFR ENO1 ENO2 ENO3 ERO1A ERRFI1 ETS1 EXT1 F3 FAM162A FBP1 FOS FOSL2 FOXO3 GAA GALK1 GAPDH GAPDHS GBE1 GCK GCNT2 GLRX GPC1 GPC3 GPC4 GPI GRHPR GYS1 HACL2 HAS1 HDLBP HEXA HK1 HK2 HMOX1 HOXB9 HS3ST1 HSPA5 IDS IER3 IGFBP1 IGFBP3 IL6 INHA IRS2 ISG20 JMJD6 JUN KDELR3 KDM3A KIF5A KLF6 KLF7 KLHL24 LALBA LARGE1 LDHA LDHC LOX LXN MAFF MAP3K1 MIF MT1E MT2A MXI1 MYH9 NAGK NCAN NDRG1 NDST1 NDST2 NEDD4L NFIL3 NOCT NR3C1 P4HA1 P4HA2 PAM PCK1 PDGFB PDK1 PDK3 PFKFB3 PFKL PFKP PGAM2 PGF PGK1 PGM1 PGM2 PHKG1 PIM1 PKLR PKP1 PLAC8 PLAUR PLIN2 PNRC1 PPARGC1A PPFIA4 PPP1R15A PPP1R3C PRDX5 PRKCA PYGM RBPJ RORA RRAGD S100A4 SAP30 SCARB1 SDC2 SDC3 SDC4 SELENBP1 SERPINE1 SIAH2 SLC25A1 SLC2A1 SLC2A3 SLC2A5 SLC37A4 SLC6A6 SRPX STBD1 STC1 STC2 SULT2B1 TES TGFB3 TGFBI TGM2 TIPARP TKTL1 TMEM45A TNFAIP3 TPBG TPD52 TPI1 TPST2 UGP2 VEGFA VHL VLDLR WSB1 XPNPEP1 ZFP36 ZNF292

Column: aim-26-510-s001.xlsx-Table_S1-Unnamed_45
Genes (36): APOH APP CCND2 COL3A1 COL5A2 CXCL6 FGFR1 FSTL1 ITGAV JAG1 JAG2 KCNJ8 LPL LRPAP1 LUM MSX1 NRP1 OLR1 PDGFA PF4 PGLYRP1 POSTN PRG2 PTK2 S100A4 SERPINA5 SLCO2A1 SPP1 STC1 THBD TIMP1 TNFRSF21 VAV2 VCAN VEGFA VTN

Column: aim-26-510-s001.xlsx-Table_S1-Unnamed_46
Genes (200): ABI3BP ACTA2 ADAM12 ANPEP APLP1 AREG BASP1 BDNF BGN BMP1 CADM1 CALD1 CALU CAP2 CAPG CCN1 CCN2 CD44 CD59 CDH11 CDH2 CDH6 COL11A1 COL12A1 COL16A1 COL1A1 COL1A2 COL3A1 COL4A1 COL4A2 COL5A1 COL5A2 COL5A3 COL6A2 COL6A3 COL7A1 COL8A2 COLGALT1 COMP COPA CRLF1 CTHRC1 CXCL1 CXCL12 CXCL6 CXCL8 DAB2 DCN DKK1 DPYSL3 DST ECM1 ECM2 EDIL3 EFEMP2 ELN EMP3 ENO2 FAP FAS FBLN1 FBLN2 FBLN5 FBN1 FBN2 FERMT2 FGF2 FLNA FMOD FN1 FOXC2 FSTL1 FSTL3 FUCA1 FZD8 GADD45A GADD45B GAS1 GEM GJA1 GLIPR1 GPC1 GPX7 GREM1 HTRA1 ID2 IGFBP2 IGFBP3 IGFBP4 IL15 IL32 IL6 INHBA ITGA2 ITGA5 ITGAV ITGB1 ITGB3 ITGB5 JUN LAMA1 LAMA2 LAMA3 LAMC1 LAMC2 LGALS1 LOX LOXL1 LOXL2 LRP1 LRRC15 LUM MAGEE1 MATN2 MATN3 MCM7 MEST MFAP5 MGP MMP1 MMP14 MMP2 MMP3 MSX1 MXRA5 MYL9 MYLK NID2 NNMT NOTCH2 NT5E NTM OXTR P3H1 PCOLCE PCOLCE2 PDGFRB PDLIM4 PFN2 PLAUR PLOD1 PLOD2 PLOD3 PMEPA1 PMP22 POSTN PPIB PRRX1 PRSS2 PTHLH PTX3 PVR QSOX1 RGS4 RHOB SAT1 SCG2 SDC1 SDC4 SERPINE1 SERPINE2 SERPINH1 SFRP1 SFRP4 SGCB SGCD SGCG SLC6A8 SLIT2 SLIT3 SNAI2 SNTB1 SPARC SPOCK1 SPP1 TAGLN TFPI2 TGFB1 TGFBI TGFBR3 TGM2 THBS1 THBS2 THY1 TIMP1 TIMP3 TNC TNFAIP3 TNFRSF11B TNFRSF12A TPM1 TPM2 TPM4 VCAM1 VCAN VEGFA VEGFC VIM WIPF1 WNT5A

Column: aim-26-510-s001.xlsx-Table_S3-Unnamed_1
Genes (129): AFP AKT1 AKT2 AKT3 ALB AR BCL2L11 BCL6 BTRC CCNB1 CCNB2 CCNG2 CDC25B CDK1 CDK2 CDKN1A CDKN2B CDT1 CEBPB CENPA CHEK2 CHUK CREBBP CSNK1G1 CTBP1 CTNNB1 DRAP1 DYRK1A EP300 ESR1 ETS1 FANCD2 FHL2 FKBP4 FOXA1 FOXA3 FOXD3 FOXG1 FOXH1 FOXL2 FOXM1 FOXN1 FOXO1 FOXO3 FOXO4 FOXP1 FOXP2 FOXP3 FSHR G6PC1 GATA3 GLI1 GSC GSK3B H1-5 HDAC7 HDAC9 HNF4A HOXA11 HOXA5 IKBKB IRF3 IRF4 KAT5 KDM5B KLF2 LATS1 LMO4 MAPK1 MEF2C MITF MTOR MYBL2 MYC NCOR2 NFATC1 NFATC2 NKX2-5 NLK NOTCH1 ONECUT1 PLK1 POU5F1 PPARGC1A PPP2R1A PRDM15 PRKAA1 PRKAA2 PTEN REL RORC RPS6KB1 RUNX1 SETD7 SFN SGK1 SGK2 SIRT1 SIRT2 SIRT3 SKP2 SMAD1 SMAD2 SMAD3 SMAD4 SOD2 SOX10 SOX9 SRF STAT3 STK4 SUMO1 TLE1 TLE2 TOP2A TP53 TTR UBC UBE2I USP7 VDR XPO1 YWHAB YWHAE YWHAG YWHAH YWHAQ YWHAZ YY1
